Source: Rummagene, which extracts columns of genes from supplementary tables. Genes are given as human symbols even where the study used another organism, and not in the table's order.

Genes (522): ABL1, ABL2, ABRAXAS1, ACVR1, ACVR1B, ADGRA2, AKT1, AKT2, AKT3, ALK, ALOX12B, AMER1, ANKRD11, ANKRD26, APC, AR, ARAF, ARFRP1, ARID1A, ARID1B, ARID2, ARID5B, ASXL1, ASXL2, ATM, ATR, ATRX, AURKA, AURKB, AXIN1, AXIN2, AXL, B2M, BAP1, BARD1, BBC3, BCL10, BCL2, BCL2L1, BCL2L11, BCL2L2, BCL6, BCOR, BCORL1, BCR, BIRC3, BLM, BMPR1A, BRAF, BRCA1, BRCA2, BRD4, BRIP1, BTG1, BTK, CALR, CARD11, CASP8, CBFB, CBL, CCN6, CCND1, CCND2, CCND3, CCNE1, CD274, CD276, CD74, CD79A, CD79B, CDC73, CDH1, CDK12, CDK4, CDK6, CDK8, CDKN1A, CDKN1B, CDKN2A, CDKN2B, CDKN2C, CEBPA, CENPA, CHD2, CHD4, CHEK1, CHEK2, CIC, COP1, CREBBP, CRKL, CRLF2, CSF1R, CSF3R, CSNK1A1, CTCF, CTLA4, CTNNA1, CTNNB1, CUL3, CUX1, CXCR4, CYLD, DAXX, DCUN1D1, DDR2, DDX41, DHX15, DICER1, DIS3, DNAJB1, DNMT1, DNMT3A, DNMT3B, DOT1L, E2F3, EED, EGFL7, EGFR, EIF1AX, EIF4A2, EIF4E, ELOC, EML4, EMSY, EP300, EPCAM, EPHA3, EPHA5, EPHA7, EPHB1, ERBB2, ERBB3, ERBB4, ERCC1, ERCC2, ERCC3, ERCC4, ERCC5, ERG, ERRFI1, ESR1, ETS1, ETV1, ETV4, ETV5, ETV6, EWSR1, EZH2, FANCA, FANCC, FANCD2, FANCE, FANCF, FANCG, FANCI, FANCL, FAS, FAT1, FBXW7, FGF1, FGF10, FGF14, FGF19, FGF2, FGF23, FGF3, FGF4, FGF5, FGF6, FGF7, FGF8, FGF9, FGFR1, FGFR2, FGFR3, FGFR4, FH, FLCN, FLI1, FLT1, FLT3, FLT4, FOXA1, FOXL2, FOXO1, FOXP1, FRS2, FUBP1, FYN, GABRA6, GATA1, GATA2, GATA3, GATA4, GATA6, GEN1, GID4, GLI1, GNA11, GNA13, GNAQ, GNAS, GPS2, GREM1, GRIN2A, GRM3, GSK3B, H1-2, H2BC5, H3-3A, H3-3B, H3-4, H3-5, H3C1, H3C10, H3C11, H3C12, H3C13, H3C14, H3C15, H3C2, H3C3, H3C4, H3C6, H3C7, H3C8, HGF, HLA-A, HLA-B, HLA-C, HNF1A, HNRNPK, HOXB13, HRAS, HSD3B1, HSP90AA1, ICOSLG, ID3, IDH1, IDH2, IFNGR1, IGF1, IGF1R, IGF2, IKBKE, IKZF1, IL10, IL7R, INHA, INHBA, INPP4A, INPP4B, INSR, IRF2, IRF4, IRS1, IRS2, JAK1, JAK2, JAK3, JUN, KAT6A, KDM5A, KDM5C, KDM6A, KDR, KEAP1, KEL, KIF5B, KIT, KLF4, KLHL6, KMT2A, KMT2B, KMT2C, KMT2D, KRAS, LAMP1, LATS1, LATS2, LMO1, LRP1B, LYN, LZTR1, MAGI2, MALT1, MAP2K1, MAP2K2, MAP2K4, MAP3K1, MAP3K13, MAP3K14, MAP3K4, MAPK1, MAPK3, MAX, MCL1, MDC1, MDM2, MDM4, MED12, MEF2B, MEN1, MET, MGA, MITF, MLH1, MLLT3, MPL, MRE11, MSH2, MSH3, MSH6, MST1, MST1R, MTOR, MUTYH, MYB, MYC, MYCL, MYCN, MYD88, MYOD1, NAB2, NBN, NCOA3, NCOR1, NEGR1, NF1, NF2, NFE2L2, NFKBIA, NKX2-1, NKX3-1, NOTCH1, NOTCH2, NOTCH3, NOTCH4, NPM1, NRAS, NRG1, NSD1, NTRK1, NTRK2, NTRK3, NUP93, NUTM1, PAK1, PAK3, PAK5, PALB2, PARP1, PAX3, PAX5, PAX7, PAX8, PBRM1, PDCD1, PDCD1LG2, PDGFRA, PDGFRB, PDK1, PDPK1, PGR, PHF6, PHOX2B, PIK3C2B, PIK3C2G, PIK3C3, PIK3CA, PIK3CB, PIK3CD, PIK3CG, PIK3R1, PIK3R2, PIK3R3, PIM1, PLCG2, PLK2, PMAIP1, PMS1, PMS2, PNRC1, POLD1, POLE, PPARG, PPM1D, PPP2R1A, PPP2R2A, PPP6C, PRDM1, PREX2, PRKAR1A, PRKCI, PRKDC, PRKN, PRSS8, PTCH1, PTEN, PTPN11, PTPRD, PTPRS, PTPRT, QKI, RAB35, RAC1, RAD21, RAD50, RAD51, RAD51B, RAD51C, RAD51D, RAD52, RAD54L, RAF1, RANBP2, RARA, RASA1, RB1, RBM10, RECQL4, REL, RET, RHEB, RHOA, RICTOR, RIT1, RNF43, ROS1, RPS6KA4, RPS6KB1, RPS6KB2, RPTOR, RUNX1, RUNX1T1, RYBP, SDHA, SDHAF2, SDHB, SDHC, SDHD, SETBP1, SETD2, SF3B1, SH2B3, SH2D1A, SHQ1, SLIT2, SLX4, SMAD2, SMAD3, SMAD4, SMARCA4, SMARCB1, SMARCD1, SMC1A, SMC3, SMO, SNCAIP, SOCS1, SOX10, SOX17, SOX2, SOX9, SPEN, SPOP, SPTA1, SRC, SRSF2, STAG1, STAG2, STAT3, STAT4, STAT5A, STAT5B, STK11, STK40, SUFU, SUZ12, SYK, TAF1, TBX3, TCF3, TCF7L2, TENT5C, TERT, TET1, TET2, TFE3, TFRC, TGFBR1, TGFBR2, TMEM127, TMPRSS2, TNFAIP3, TNFRSF14, TOP1, TOP2A, TP53, TP63, TRAF2, TRAF7, TSC1, TSC2, TSHR, U2AF1, VEGFA, VHL, VTCN1, WT1, XIAP, XPO1, XRCC2, YAP1, YES1, ZBTB2, ZBTB7A, ZFHX3, ZNF217, ZNF703, ZRSR2
Column: crc-23-0247-s01.xlsx-Suppl_Table_1-Supplemental_Table_1_List_of_TSO500_Genes_with_Number_of_Patients_Showing_Path_LP_Variants
Caption: 500+ genes [Trusight Oncology 500 (TSO500), Illumina] plus RNA sequencing (RNA-seq) exome fusion analysis (**Supplementary Table S1**)  Table S1 shows genes assayed in the TSO500 panel. Table S2 shows the sources of germline data for individual subjects  Click here for additional data file

Paper: PMC10699159
